Paper: PMC12636892
Gene lists read by software from the paper's tables and supplementary files (Rummagene). Names were converted to human gene symbols, whatever the organism studied; row order is not kept.

Column: jitc-13-11-s001.pdf-1-Target
Genes (14): BIRC3, CD28, FYB1, FYN, GRAP2, LAT, LCK, LCP2, NCK1, PTPN11, TRAF1, TRAF2, VAV1, ZAP70

Column: jitc-13-11-s001.pdf-1-Gene_Name
Genes (20): BIRC3, CBLB, CD247, CD28, FYB1, FYN, GRAP2, LAT, LCK, LCP2, MAP3K7, NCK1, PIK3R1, PRKCQ, PTPN11, SHARPIN, TRAF1, TRAF2, VAV1, ZAP70
